Paper: PMC5381403
Gene lists read by software from the paper's tables and supplementary files (Rummagene). Names were converted to human gene symbols, whatever the organism studied; row order is not kept.

Column: srep06036.nxml--Gene_Symbol
Caption: we identified nine genes that are potential cancer drivers supported by all three tests (**Table 2**)  Genes with somatic mutation rates significantly higher than backgroundTP53MLL2NEK1OR52A1IGSF11BBS7PAPPA2CDH10TTN
Genes (8): BBS7, CDH10, IGSF11, NEK1, OR52A1, PAPPA2, TP53, TTN
